Paper: PMC8922848
Gene lists read by software from the paper's tables and supplementary files (Rummagene). Names were converted to human gene symbols, whatever the organism studied; row order is not kept.

Column: 40104_2022_Article_678.nxml--Gene_symbol; 40104_2022_Article_678.nxml--mRNA
Caption: There were temporal changes in expression of several of the candidate mRNAs investigated (Table **3**)  Candidate testicular mRNA expression at days 45, 60 and 90 of gestation45BAXBCL2BAX:BCL2 RatioCD31DMRT1GATA4HIF1AKI67P53SPP1VEGFA
Genes (9): PECAM1 BCL2 DMRT1 HIF1A GATA4 TP53 VEGFA BAX SPP1

Column: 40104_2022_678_MOESM2_ESM.docx-0-Gene
Caption: quantified: BCL-2-associated X protein (BAX), b-cell lymphoma 2 (BCL2), platelet endothelial cell adhesion molecule (CD3**1**)  Additional file 2. Supplementary Table 1: Quantitative polymerase chain reaction calibration curve data
Genes (12): BAX BCL2 PTGFR PECAM1 DMRT1 GATA4 SPP1 HIF1A VEGFA YWHAZ TP53 TBP
